Gene lists read by software from the paper's tables and supplementary files (Rummagene). Names were converted to human gene symbols, whatever the organism studied; row order is not kept.

Genes (9): ATP5PF, CD1A, CD1C, CD1D, F2, F3, F5, F7, F8
Column: JMV-9999-0-s001.docx-1-Name; JMV-9999-0-s002.docx-1-Name

Paper: PMC9538558
